Paper: PMC6482593
Gene lists read by software from the paper's tables and supplementary files (Rummagene). Names were converted to human gene symbols, whatever the organism studied; row order is not kept.

Column: fphys-10-00433.nxml--Gene
Caption: NIH-NCBI-Gene database9, focal adhesion kinase 1 (PTK2) has as many as 225 interaction proteins (**Table 5B**)  75 of 77 circRNA-related genes have numerous interactions with other proteins, suggesting that functional interactions between the circRNAs-related proteins and their interaction proteins may be disrupted by circRNA-encoded short peptidesTEX2MYO9APVT1CRIM1VAMP3DOCK1SCAPHNRNPMGRHPRFOXP1RP11-146B14.1RNF38SMURF2ARFGEF2RNF138TTC28LZICL3MBTL3TBC1D8KANSL1LRUNX1T1CSNK1G3SIPA1L3TPST1MACF1RCAN3UGGT1PARD3BNEIL3CNTROBSLF2PDS5BCUX1DNAAF5IQGAP1PPP6R2VRK1PDS5ABABAM1FAM213AEVI5SCAF8RYKFIP1L1CDK8ATXN1ACVR2AECSITXXYLT1PRKYPCNXL2ANKRD12BMPR2N4BP2L2UBAP2PSD3FUT8RELL1TBCDPTK2NFAT5FGD4CEP192SDF4ANKRD17CORO1CRARSADAMTS6SCMH1FAM13BEPHB4ESYT2ASPHFNDC3BASAP1MAN1A2RHOBTB3
Genes (55): FAM13B, RCAN3, SMURF2, NFAT5, CNTROB, N4BP2L2, ASAP1, FNDC3B, TBC1D8, FUT8, ADAMTS6, ESYT2, TTC28, DOCK1, BMPR2, PDS5B, TPST1, SCAF8, ANKRD12, ATXN1, ANKRD17, RYK, PCNX2, PSD3, SIPA1L3, SCAP, EPHB4, IQGAP1, CEP192, NEIL3, CRIM1, GRHPR, ECSIT, CSNK1G3, CORO1C, PPP6R2, CDK8, XXYLT1, RELL1, RNF38, LZIC, ACVR2A, SDF4, PTK2, RUNX1T1, FOXP1, KANSL1L, HNRNPM, MAN1A2, VAMP3, RHOBTB3, BABAM1, UBAP2, VRK1, FGD4

Column: fphys-10-00433.nxml--Gene_name
Genes (74): SCMH1, SLF2, EPHB4, SCAF8, RYK, PDS5B, ANKRD17, FAM13B, CORO1C, ASAP1, RELL1, SCAP, VAMP3, ADAMTS6, ARFGEF2, PSD3, SMURF2, RNF38, FNDC3B, CNTROB, FGD4, PDS5A, IQGAP1, N4BP2L2, CUX1, HNRNPM, LZIC, ATXN1, CSNK1G3, PARD3B, TEX2, RUNX1T1, BMPR2, DNAAF5, FIP1L1, VRK1, FUT8, RNF138, CDK8, ECSIT, SIPA1L3, PTK2, PPP6R2, FOXP1, BABAM1, CRIM1, NEIL3, SDF4, PCNX2, ACVR2A, TPST1, DOCK1, PRXL2A, NFAT5, MYO9A, RHOBTB3, UGGT1, XXYLT1, TBC1D8, ANKRD12, RCAN3, KANSL1L, L3MBTL3, ESYT2, EVI5, TBCD, ASPH, CEP192, UBAP2, MACF1, TTC28, RARS1, MAN1A2, GRHPR
